Paper: PMC10120837
Gene lists read by software from the paper's tables and supplementary files (Rummagene). Names were converted to human gene symbols, whatever the organism studied; row order is not kept.

Column: uhad032.nxml--Unnamed_4
Genes (12): LIAS, CPSF3, POP4, JARID2, HSPA1A, CST5, NAGK, KERA, ERG, PKM, NPR2, LARS1
